Paper: PMC12649936
Source: Rummagene, which extracts columns of genes from supplementary tables. Genes are given as human symbols even where the study used another organism, and not in the table's order.

Column: biomolecules-15-01528.nxml-Table_2-Genes
Genes (6): EPHB2, FERMT3, GP6, P2RY12, RASGRP2, TBXA2R
